Paper: PMC4234836
Source: Rummagene, which extracts columns of genes from supplementary tables. Genes are given as human symbols even where the study used another organism, and not in the table's order.

Column: 12711_2014_71_MOESM1_ESM.xls-Sheet1-Associated_Gene_Name
Genes (137): ACSL5, ADGRB3, ALDOB, AMER3, AMMECR1L, ANKAR, AP1B1, APOA1, APOA4, APOA5, APOBEC4, APOC3, ARHGEF4, ARID4B, ARPC5, ASNSD1, ATG4A, BAAT, BACE1, BIN1, BUD13, CADM1, CALCRL, CAVIN4, CDK20, CEP164, CKS2, COL3A1, COL4A5, COL4A6, COL5A2, CYLC2, CYP27C1, DHX9, DLGAP1, DSCAML1, EMB, EMILIN2, EPB41L3, ERCC3, FAM168B, FAM171B, FBXW12, FSIP2, GADD45G, GLUL, GPAM, GPR17, GRIN3A, GULP1, HCN1, HIBCH, HS6ST1, INPP1, IRF2BP2, IRS4, ITGAV, IWS1, LAMC1, LAMC2, LIMS2, LMBRD1, LPIN2, MAP3K2, MFSD6, MRPL50, MRPS30, MSTN, MYL12B, MYL9, MYO7B, MYOM1, NAB1, NCF2, NDC80, NEMP2, NMNAT2, NPL, NUP35, NXNL2, NXPE2, NXPE4, ORMDL1, OSGEPL1, PAFAH1B2, PARP8, PCSK7, PGAP4, PLEKHB2, PLPPR1, PMS1, POLR2D, PROC, PSMD10, RBM34, RBM41, RBM7, REXO2, RGS16, RGS8, RGSL1, RNASEL, RNF20, RNF214, S1PR3, SAP130, SECISBP2, SEMA4D, SFT2D3, SHC3, SIDT2, SIK3, SLC40A1, SMC2, SMCHD1, SMG7, SPIN1, STK32A, SYK, TAGLN, TARBP1, TECTB, TEDDM1, TGIF1, TMEM200C, TOMM20, UGGT1, VSIG1, WDR33, WDR75, ZBTB14, ZBTB16, ZC3H15, ZNF189, ZNF804A, ZPR1, ZSWIM2
